Paper: PMC10830086
Source: Rummagene, which extracts columns of genes from supplementary tables. Genes are given as human symbols even where the study used another organism, and not in the table's order.

Column: hc9-8-e0370.nxml-TABLE_2-mt-RNA
Genes (5): MT-CO2, MT-ND5, MT-ND6, MT-ND3, MT-CO1
